Paper: PMC9415718
Gene lists read by software from the paper's tables and supplementary files (Rummagene). Names were converted to human gene symbols, whatever the organism studied; row order is not kept.

Column: pharmaceutics-14-01586.nxml--Gene
Genes (5): GSTP1, MYC, PKN3, PLK1, RRM2
